Gene lists read by software from the paper's tables and supplementary files (Rummagene). Names were converted to human gene symbols, whatever the organism studied; row order is not kept.

Genes (2193): BCAM, SAMD15, RNFT2, TPGS1, SREK1IP1, ZNF664, KIF15, BRIP1, SLC14A1, LRRC42, CEP57L1, POTEI, E2F1, FBXW2, CPLANE1, SGF29, GCOM1, H4C9, SMIM13, CAPNS1, CFAP119, APLN, DPCD, RNF150, GALNT12, BLACAT1, NCAPG2, RFC2, GTSE1, SHLD1, GINS4, PELI3, KIF14, FBLIM1, MCUR1, CMTM8, H3C6, NETO2, COL18A1, NCALD, BIRC5, FDCSP, MOB3A, GALNT16, SPATA46, BCL7A, DBF4, EFNB2, SAMD14, SLC4A10, H4C3, WDHD1, C1D, TGFB1, CDC25B, STARD3NL, KANK2, NKX3-1, RAD54B, SYNPO2, LRTOMT, MXI1, DYNC2I2, EXTL1, TPM1, COA3, CABIN1, HOXA10, CD320, ERAL1, AMIGO1, ATAD5, MYL9, GAS2L2, CDON, LMO7, CELSR2, MRPL11, SRR, TAGLN2, GLO1, HSPBP1, CH25H, TRIM31, BUB1, DKK2, LYRM7, FLOT1, GSTK1, NDC1, WDR82, CPLANE2, UBL7, SPACA9, GCSH, CCNB2, CENPM, EEFSEC, DYDC2, CHMP2B, NDOR1, KRT83, CYSTM1, SRRM3, KNTC1, MTFR2, DHFR, ERLIN2, CLCN4, CBX2, MBOAT1, FST, ARHGEF6, EPB41L4B, INPP5F, EMP3, ZNF850, IRAK1, HDGFL3, GAS1, POLR1G, FGF7, LSM4, AIP, UBR7, ZNF367, CHMP6, ZNF100, SGO1, PHKA1, LBX2, RNASE1, MATN3, KCNJ15, FSTL3, LRRC34, ALG10, SSPN, NUTM2F, RASL11A, TUBB4B, RIPK3, CRIP1, FBRSL1, LRRC75B, FEN1, MLIP, CCN5, PRIM2, FMO5, HPDL, H2BW2, UBE2I, H2AC17, FAABTP, OTUD4, ZNF730, NAXE, SLITRK3, SMIM19, MSC, PRIM1, CNTRL, EHHADH, CAPN6, C8orf88, ISM2, ICA1L, FAM133A, DHODH, LTBP4, RBMXL2, TMEM266, FLNA, CDC45, SUMO3, NLE1, APPL1, HIPK4, BTBD2, ACCSL, H1-3, CHRDL1, DCK, HSD17B6, KBTBD12, RHOU, NRGN, TFAM, PXDNL, HNF4G, FDX1, PFN3, CALML3, LMOD1, FANCE, ZPLD1, PLAU, SUV39H2, PRPS2, FUNDC2, MDFIC, PTTG1, LMNB2, ZNF703, MALRD1, CENPE, GRM4, SLC25A19, PTGER2, CCDC171, BRME1, FGFRL1, ZNF653, STRN, TPD52L1, ZNF74, SKA2, TESC, SERAC1, KSR2, NOTCH3, PNMA8A, SCN1B, PRICKLE1, IGSF22, GIP, CFAP97, PDSS1, NUDT6, BCAS1, FOXD2, SF3B4, C12orf42, H3C7, HADH, SPIN4, FDPS, TECR, PLEKHG2, SPP2, NDUFS8, BORA, HAPLN1, FAXC, SLC35G1, ZNF81, NACAD, H4C2, EXTL2, SNTA1, ORC6, MYL6B, PCGF5, ZWINT, IQGAP3, TMCO6, TRIM47, CCDC40, TK1, H4C13, UBE2T, MCM2, GINS3, ADCY3, TMSB15B, TRIR, S100A8, ASCC1, CAPG, KLRD1, TTK, CHEK1, GEN1, ZNF695, TMEM130, MMD, PIM1, MCM5, RIMKLB, RMI1, SERHL2, TNFAIP6, EXOC6, SV2A, TRIB2, ACVRL1, FOXM1, ATAD2, TRDMT1, FAM117B, TFDP1, MUC17, NUF2, BRD3OS, MSRB1, PHF5A, AHNAK, NFIX, RAPGEF5, UCP2, EIF2B2, NUP155, ACTG2, RRM2, KNSTRN, NUP88, SNAPC2, GAS2L3, DRC12, SPAG5, PTPA, RAD1, SPSB1, UBL4A, MYB, KLF5, MYL2, CA12, KLRG1, GREM2, TOP2A, CCDC85A, ANKRD13A, PNO1, HCFC1, KYAT1, SCN2B, PFAS, APOBEC3F, BAALC, IDNK, TMEM97, COQ2, MAN1C1, GULP1, DHRS13, CCSAP, YWHAE, CSRNP3, LRRC69, MTHFD1, EML3, LSP1, HAUS2, SNRNP25, DBNDD2, CCT5, TUBD1, HOOK1, CYTH2, GPSM2, PTMA, EMB, OSBPL10, GUCY1A1, RNASET2, METTL27, LBR, H4C4, SKA1, SLITRK4, CYREN, CRB2, DCLRE1A, TBL1XR1, MPP2, ZNF883, ANKH, MEX3A, VSIG4, GNAZ, ST3GAL4, DHRS4, HYLS1, RBP1, S100A16, CA9, CACYBP, TBXA2R, ZBTB42, NXN, AQP1, TTF2, PTGES, PAX6, TCN2, EDIL3, MECOM, MOSPD3, CLN6, ABHD11, TEKTIP1, HAUS1, POLQ, ZGRF1, TNFSF9, SOX4, MC3R, TNPO3, FRAT1, PPM1N, ECT2, ST3GAL3, SPC25, COMMD2, DSCC1, PFDN4, KIAA0825, C11orf58, ZFPM2, TDRKH, CENPW, FKBP5, ADGRB3, ST6GALNAC3, STAC, TMEM119, COMMD10, TUBA1C, TGIF2, PLXDC2, FBL, FABP3, LARGE1, TRIM59, KRT18, VOPP1, POLA2, FANCF, VIT, AGFG2, TMEM18, PEX19, NUSAP1, SASS6, ITGA4, PCDH10, COMMD7, STK32C, PDE7B, RBL1, CENPU, NHSL2, STAC2, SPON2, RBM38, MTUS1, SIGLEC11, C1QBP, DDIAS, CDCA4, SDR42E1, PIERCE1, NRM, STK17B, RRP15, RAP2A, AIF1L, CHCHD3, H2AC12, POLE4, ATG10, AKAP12, SLC7A5, EXOSC9, CITED4, YPEL1, GINS1, HSPB1, SEC22C, NREP, SMYD5, PLK1, GMDS, LIN28B, ANGEL2, AMOT, FBXO4, ADA2, DLG3, DPP9, RAB38, PAQR5, MCM10, LDHB, GRM1, ROGDI, PDLIM3, FRG2C, RNF5, SIKE1, SOBP, FANCL, FAM20A, VAMP2, ZNF496, SCML2, PAFAH1B3, LGALS3, MSMO1, SH2D3C, FURIN, RAB3D, FHL3, ZNF124, KLC3, MTAP, GSTCD, MT1X, FDXACB1, GSTM2, FIRRM, RETREG1, ZNF519, GMNN, MND1, PRRC2A, BRCA1, TTI1, DEK, ST6GALNAC6, CHRNB1, SLC27A5, RANBP1, SMARCB1, ZNF641, KANSL1L, SELENOP, NUP35, PSMB6, IL21R, PCDHB5, ADAMTS4, FANCI, DCTPP1, MSRB2, POF1B, ANKRD33B, PPIL4, DMC1, KDM4D, CDC42EP4, TNIP2, KCNJ3, TMED2, CKS1B, RPN2, TACC3, HLA-DOA, STK33, MCM3, TNFSF12, NALF1, IGFLR1, EIF4E3, PLXND1, MTPN, DEPDC1, CPXM2, H4C8, LSM6, MESP1, ELANE, GDPD2, TCF21, ZMYM3, NME4, LHX2, EME1, ASPHD2, FBXL7, CMSS1, STX1A, CCL11, ZNF880, RAD18, LSM11, SH3GL1, TM4SF4, ZNF420, SH3GL3, AURKB, MCM7, POLA1, CHTF18, SAMD5, TTC34, CD9, KLF2, ZNF48, DIMT1, NCAPG, NRAS, SUV39H1, KRT16, ARHGEF39, JPT1, LMO4, LBP, DOC2A, ACD, H4C1, H4C15, CRHBP, PLAAT4, BUB1B, LONRF1, FOXP4, DEPDC1B, ITPR3, KCNT2, FOXP1, FILIP1L, HHLA1, MACROD2, PPP2R3B, POC1A, NUBPL, KLHL7, GLRA3, OCEL1, IL11, LOXL1, HDAC4, SPRING1, STOML2, PF4V1, MED9, TM4SF1, MACROH2A2, ADGRA2, RPH3AL, STX2, POLD3, LRRCC1, H4C5, UHRF1, DTD2, STK38L, TERF2, INCENP, APEX2, TLCD4, VWA5A, TTC28, HES4, NRARP, C4BPB, NIPSNAP2, PRKAR1B, SKP2, PACSIN3, RNLS, RIMS3, SYNGR3, MTHFD1L, KRT86, HELLS, EEF1E1, CALY, CCDC138, SPECC1, KIF5C, IPO7, NTSR1, POLR2E, OSBPL1A, KIF18B, ABCB8, MICOS10-NBL1, ITGB3BP, CBR3, PITX1, ALDH1A1, E2F5, ZYX, CHAC1, STAT5A, STN1, PTBP1, MRPL12, APOE, CHAF1A, BAD, CKLF, CILK1, GALE, USP22, FANCD2, KDM1B, IDH1, RAD51D, DPH6, KHSRP, KIF23, SAP30, TMEM256, XTBD1, DMTN, DECR2, HS3ST5, CLXN, OBI1, SV2B, APOC3, ETV4, TFPI, CAMK2D, CTSC, FRMD3, DNAJC22, LYPD6B, HMGB3, FGD4, TAF9B, BTBD18, RGS4, KIAA0040, LRFN4, GTF3A, XRCC3, ENPP1, PARP1, TBCB, TRAIP, ZDHHC12, PFN1, LIPK, NTAQ1, FIBCD1, TRABD, CEP78, HMSD, SMAGP, CDC25A, UBE2D4, PEMT, NDC80, TPGS2, RAB11B, STON1, NSD2, ERICH3, CD74, EPDR1, TANGO6, MLF1, MYZAP, S100A1, ELK3, OAZ2, RANBP3L, STRADB, HNRNPUL1, CENPK, P2RY6, SHISAL1, CARHSP1, CARM1, GOLM1, BARD1, HOXB2, H2AX, SDHAF4, COL14A1, H2AZ1, MSLN, FAR2, DHRS4L2, PDGFRB, FN3KRP, FMO3, NOX4, ZNF699, CEP72, FOXG1, TGFB1I1, TSPOAP1, TRAPPC1, ARL13B, ERBB3, CNR1, JMJD7, RITA1, PDE1B, MED18, CENPF, ACOX2, SSX2IP, UBE3D, CNTLN, RIBC1, CASP6, MIMS1, CHCHD4, SNAPIN, FAM234A, TOR3A, ZNF358, ZZZ3, UCK1, TFB1M, CCDC18, C1QL4, MSL3, CCDC169, KRT14, RPS6KA4, LRRC8C, RFESD, USP46, FTCD, SMIM45, MRPS7, FAAP24, LAMTOR1, BIN1, TACO1, METTL21A, GSR, CDKN1C, FAM89B, TLX2, PSRC1, BLOC1S1, RASSF2, NUP62, USP1, FBXO5, CENPP, ADD3, CSTPP1, SH3BGRL2, KREMEN1, DNLZ, CA5B, WDR4, REG3A, SEPHS1, EPHA3, CALM3, ARL4C, CCNE2, BBS12, STIL, TXNRD3, TRAPPC2L, SFRP1, ELSPBP1, NTHL1, BCKDK, FANCA, H1-5, PGM2L1, PMCH, DIAPH3, GRK6, MACROD1, RFLNB, NUDT15, AS3MT, LIMD1, PALM2AKAP2, L2HGDH, CCDC190, USP13, CTNNBIP1, BCAP29, C4orf46, TLE2, RMI2, HRK, H4C7, HAUS5, TEAD2, SIMC1, SLC8A1, VGLL2, MMAB, WFDC10B, CAMK2N1, RUMY4, ASAH1, CHRM2, AGPAT3, ADCY4, CNTN5, ASPM, TUBG1, RFX5, FOXC2, MAPK3, HAUS8, HIVEP3, TGFB3, PKIG, DDX39B, CYP4X1, CMTM6, KIFC1, RPS6KA2, KIF20B, RIPOR3, TRIP13, PER2, SLC19A1, FGF9, ZFYVE21, PAK3, KHDC1, MAN2A2, HCFC1R1, SIRT2, DESI2, FGF1, CBX8, OIP5, SLIT1, TNFSF13, ZNF184, H2AC13, ARL2, PATE2, MIF4GD, ITGBL1, TUBGCP4, FBLN7, TMT1A, GLI1, C2orf72, CCDC34, SGO2, FAM111B, SMAD6, TIMM17B, ARHGDIA, ASNS, FAM216A, MAMSTR, VAT1, ZDHHC2, CFI, HMMR, MBP, ZWILCH, ARHGAP15, TFAP4, ESPNL, WDR86, BANF1, EMC10, KIF3C, CDK18, KRT8, RUVBL2, ARHGAP6, HHAT, SLC26A4, FAAP100, FILIP1, STXBP4, CAPNS2, AUNIP, PLA2G2F, BCL2L12, RARRES1, PKN3, TUSC1, ANO6, PRUNE1, RAVER2, ZNF511, CAPZB, DENND2A, PABPC4L, DARS2, THAP10, TBPL1, IL17D, SNRPD1, OLFML3, COMMD1, H4C12, LPCAT4, ANKRD30A, CCDC112, FUZ, ORC1, H3C12, CDT1, RHNO1, EXOSC5, ATG4C, PRKACG, EIF2AK2, OR8S1, H6PD, EXOSC8, UQCC2, MEOX2, SERBP1, POTEM, PSPH, H2AZ2, CRIP3, ZNF619, TAF10, SIGMAR1, ST8SIA4, MCUB, HLA-DPB1, TMT1B, TRAPPC9, TMEM237, RASGRP2, BPNT1, NDUFAF3, LHPP, SERPINF1, OLFM3, CCDC124, STARD8, CENPI, VEGFB, HES7, CDKN2D, TOP6BL, C21orf58, ISOC1, CDCA5, PASK, IFNL1, KIF18A, LRRC20, PHF6, IPO8, LANCL1, MMS22L, ULBP1, BACC1, TARBP2, PGAM5, ASAP3, PLRG1, SLC12A8, VSIR, GUCY1B1, HMGN5, RAB39B, DDX11, WDR76, MYO5B, VSTM1, ADRA2A, LIX1L, LRR1, C5, FAM53C, DRD5, MYBL2, CD302, NXPH4, TOX, CXCL12, CYB561A3, CXCL6, TMEM231, NUDT1, UQCRH, CREBL2, GPR85, CFL1, RECQL4, TP53, RDM1, CEP128, C1orf167, TC2N, HASPIN, CHAC2, THEM6, NT5M, ARV1, TMED8, TET1, C1QTNF2, ARPC5, DLL1, RNASEH2A, RASSF9, RAD51B, PPP2R5D, C11orf16, CBS, GET3, MIS18A, GKAP1, PMF1, GLT8D2, HSD11B1, AMD1, H1-0, PSMB2, CDCA3, PLP2, PSIP1, MMGT1, GSC, TMEM182, C5orf34, NEURL1B, IGF2, YWHAQ, GNA12, MCM9, CCL2, CDC42EP1, ARHGAP11B, BGN, ACTBL2, F2RL1, SMC4, C1QL1, AIDA, C16orf95, ARL6IP6, APOC1, SLC25A5, PPP1CA, TMEM270, ITGB8, NFIB, GPD1L, MEIG1, MYLK2, GSTM4, CNP, HLA-DRA, ECH1, EPHX1, EVL, SRF, DDIT4L, IMPDH2, SYN3, NUDT11, LAMA2, ZNF273, MCMBP, SNED1, SYTL4, ACOT7, STXBP2, FCGRT, GPC6, RABL2A, CST5, PRRG4, SPA17, PLK4, PSAT1, YEATS4, CNRIP1, AUTS2, RBBP7, MEIS3, FBXL5, DEPDC4, LDB2, PRADC1, KIF11, SCRN1, KIR2DS4, EDNRA, WWOX, DPF1, B3GALNT1, CXCL14, RABL6, PECR, HRCT1, TRNP1, AMIGO2, SIX2, KCNG1, MKX, CLSPN, PCLAF, STON1-GTF2A1L, SLC25A4, UPP1, POLR1E, SELL, NDUFB6, FBF1, ANP32E, MRPL48, NDUFA12, CCDC150, PRMT3, LAGE3, ZBTB12, ZNF530, DUX3, VASP, MROH8, ASF1B, MECR, DNAH6, CYB5B, ZNF214, SHMT1, FANCB, PAXX, IRAK1BP1, GRHL1, CCN2, FZD1, LTO1, TMEFF2, TIMM10, MTBP, ARAF, MMP11, COLEC12, CAVIN3, COL12A1, TMEM14A, THTPA, ULBP3, ECHDC3, UBE2C, CLPB, MTMR2, MNAT1, CTPS2, CCDC170, CDC20, GPR161, TMC5, CDCA7, GMPR, CPS1, HDAC1, RSPO3, BRCA2, GPX7, ANLN, AFAP1, S100A4, RGS18, ENTPD8, IQCC, PER3, NUPR1, BOK, CMC2, SAAL1, CBX5, ECM2, RFWD3, ITPRIPL1, BLM, NAA60, RPLP0, FAM161A, PHGDH, PHOSPHO2-KLHL23, RPF1, ATP23, RNF41, UBXN11, LMTK3, FAM50B, WARS2, RTL8A, CEP15, TMEM141, TICRR, FANCG, SDHAF3, NAA50, PEA15, MYCL, KLHL23, MRAP2, MBD3, AZIN2, PRRX2, NUDT3, CIB2, KNL1, AURKA, MED22, KIF4A, RFC4, ZNF713, CEP70, HNRNPA1, ADAM19, B3GALT2, ADAT1, PSMA7, PAQR4, LEPR, ECI1, CTU1, PPP5C, SDC2, FRRS1, GARIN6, DLGAP5, LY6E, E2F8, RTKN2, PHC1, PGF, MROH5, H2AC14, HPCA, HES6, MTTP, WWTR1, LPAR4, FAM169A, CTNNAL1, TK2, F2R, CLIC3, TAGLN, POTEF, RAD54L, C5orf46, C1orf21, IFRD2, PODNL1, DCAF15, TFAP2D, ZNF705B, NES, CCDC102B, NSMCE4A, CTHRC1, MDK, PPIH, WASF2, RBBP8, TBX18, SLC35D2, IFT38, PKN1, PAIP2B, KIF24, ZNF80, BRD3, TIPE3, CCDC74A, FBXL17, CCDC181, SCARA3, AGMO, JAM3, TUBB8, CDC25C, TAX1BP3, ZNF154, SPATA2L, PDIK1L, UBXN2B, FBLN1, KAZALD1, ERH, H4C16, FCGR2A, EEIG2, QRICH2, ACSS2, MFAP5, NMU, DIS3L, CALML4, SPIDR, MAD2L2, ERCC6L, DCLRE1B, H1-4, BRINP3, DTYMK, TNNT1, FAM177B, HMG20B, CDCA7L, OR6C75, RAD51, TUBB, NDUFS7, EIF4EBP1, ZCCHC18, POLR2I, UBE2N, PPP1R26, ABCB5, TMEM106C, TIPIN, JDP2, CEP68, NEIL3, RANBP3, LZTS1, HAPSTR1, SLC6A9, CENPO, B4GALT5, HAS1, DOK5, CCL26, FAM86B1, XYLT1, LSR, ALDH16A1, FOXS1, PBK, HS3ST1, IL17RD, IRF2BP1, CLYBL, FAAP20, GDF6, KCTD15, SEMA4G, HMGN1, CDCA8, ZNF232, HDDC2, SPRY1, FKBP1B, TEK, CSRP2, COX20, ZNF738, TSPAN15, C18orf54, RPS6KL1, RASL10B, AP4M1, S100A3, SAE1, PTPN9, GSPT1, H2AC4, RBMY1B, RAD51AP1, RAB4B, PCOLCE, MKI67, TMPRSS15, STX18, PDCL, USP50, PRR30, ITPA, RBM23, GNG2, KCND2, EXOC7, SLC25A23, RCC1L, RRP7A, ATP6V1B1, LRFN5, AKT2, GALK1, COX10, TP53I11, TXNDC16, ST8SIA2, HMGA1, CCNB1, SERTAD4, NCAPD2, PCED1B, MZT2B, GCHFR, EDARADD, SPHK1, PXMP2, HOGA1, C16orf54, NRSN2, TFDP3, GNPDA1, FABP5, FBXO17, RUNX1T1, MAP2K6, PCYT2, GRB14, OR4D2, PTX3, CABLES2, CENPH, DLX4, ADSL, HOPX, ADISSP, NPM3, ZNF362, MUC1, TCEA2, SCLY, H3C4, DNALI1, DUSP23, ESCO2, FKBP8, MXD3, HINT2, SYNE2, EHD4, PLCB1, CHLSN, ANKRD40, ZNF426, ICMT, SLC39A4, RABEP1, ZFP1, BBLN, AKAP7, SIRPB2, UBE2S, PM20D2, DTNB, MPND, CCNB3, EBF1, DNAAF3, RARRES2, MRPL23, WDR62, NMI, TMEM178A, CYB5R5, PTPRC, SGCZ, MSANTD3-TMEFF1, HMGB2, MFAP4, PPDPF, CBX6, HOXD9, H2AC20, H3C13, SEH1L, BTF3L4, BCL2, EVI2B, LIN9, CEP55, PLSCR4, PTPRN2, ETV1, OLFML2A, LPCAT3, SERPING1, YWHAH, EPB41L1, RIBC2, PHLPP1, HSPA2, BATF3, LRRC8B, DNPH1, NHLRC4, KIAA1614, ASTN2, CRY1, CENPQ, HDHD3, SAMD10, MIS18BP1, MSRA, FOLH1, NFYB, PVALEF, NAF1, RPL39L, ANXA11, CDKN2C, MAP2, DGCR6L, VWC2L, ST3GAL6, LY9, RGS2, PARD6A, GPR63, DNMT1, SRXN1, DSN1, EXD2, EEF2KMT, PRMT6, ARAP2, ARHGAP11A, TWIST1, HSD3B7, PPP1R14B, SMC1A, MGLL, CCDC42, ADAMTS17, H2AC15, CCDC102A, GP1BB, PPL, HMGB1, LETM2, POGLUT3, NUFIP1, ERG28, ULK2, EFNB3, SLC25A15, TMEM71, HGH1, BRI3BP, RIMS1, TRIOBP, MSH2, RAB23, PDLIM7, ZNF331, CRIP2, ZNF22, PCK2, IDH2, OST4, C15orf62, CAMK1, ETV5, LYPD6, GPRC5A, MYO5C, RUVBL1, FANK1, MPL, LIN7A, H1-10, ADAMTSL1, DPYD, FPR2, WDR31, DNAJC9, LHX9, CNTNAP3B, MRGBP, CCHCR1, MFAP3L, ZC2HC1A, GYPC, CELF2, ERN2, FXN, LIPT2, S100A10, CCNA2, PLCB2, POLD1, IAH1, NCAPD3, FAM241A, LPP, SUSD2, FBXO36, CTDSPL2, NXPH3, SUSD5, CYLC2, FRMD5, TEDC2, PATZ1, GRAMD1A, MNS1, RASSF7, PSMC3IP, LCORL, SKA3, BMAL2, CTSV, CMTM3, PCGF1, SACK1D, TSPAN2, TSPAN9, CAMK2N2, TEX29, TUBA1A, MTMR12, NPAS2, GAB1, RNASEH2B, RNF208, C1orf74, DBX1, PPP1R13L, TRMT2B, P2RY2, ABCA6, TBL1X, KIF20A, OR52E6, SAMD1, GSTM1, AP1S3, ALDH3B1, STAMBPL1, IGSF5, HIRIP3, RWDD4, CASP2, LSM5, ELOVL6, LDLRAD3, STXBP5L, PARVB, ANK3, VCAM1, DDAH2, TOR4A, HJURP, SHKBP1, VMA21, FAM20C, MZT1, P2RX7, MAFF, PRR11, CTDNEP1, PLEKHH1, PDE4D, PARPBP, SMC2, GPR153, ANGPT1, AKT1, RTN4RL1, GATA3, HLA-DQB1, GPRC5B, ARHGEF5, ZSCAN5B, DAPL1, ARPP19, TEDC1, EGR1, LBH, TCF19, RPA3, REEP2, SHCBP1, SLCO4A1, TMSB15A, TENT5B, CFD, CSRP1, APOBEC3B, CYTH3, ANGPTL5, LYRM4, MCM6, CCNF, VPS25, LRRC58, NUP37, THAP11, NNMT, CEP57, E2F2, CNBP, MASTL, NDUFC1, MAD2L1, SNRPB, ZBED3, SAMD13, NRN1, BCL7B, MISP, LITAF, LAMP2, SLC25A35, GLYATL2, POLR2L, ZSCAN16, PRSS22, ZSCAN31, CDC7, RALGPS1, PDXP, FOSB, YAE1, NEK2, RFC3, ZNF580, SANBR, KIF2C, COMP, NAALAD2, TAMALIN, UBTFL1, CCDC69, PTGS1, SNTB1, TADA3, LRRTM4, CIT, DNAH2, CDK4, OBSL1, SLC2A4RG, SNRPA, ATP6V0E2, CCDC77, FLOT2, PDGFRA, SEMA3F, AGAP3, TMPO, PHF19, PRR19, PLAC9, ACAT2, LTBP2, FRY, LMNB1, OR7E24, ZNF423, KIF13B, RNF166, EXO1, RAB6B, ZNF687, EMP2, RCAN3, EEPD1, SLC25A11, NOTO, GPI, RFC5, LRP3, SVIP, CYCS, KCNJ8, RBBP9, NHSL1, CTXN1, EYA2, DBNDD1, GBP1, PDE4A, CALN1, CDH6, BCL7C, SLITRK6, MED30, METTL26, SLBP, DMGDH, DKKL1, TIMELESS, RNF126, NUDCD2, DBP, ATP6V1G3, SPC24, TRMT5, MCM8, PRR29, DHRS3, CPNE2, OGG1, AXIN1, PCDHA11, FOS, ARHGAP33, CHST10, FUT8, COXFA4L2, CRADD, PTPRQ, IL26, EPHB4, H3C11, TBL3, UNG, ZCCHC12, UBXN2A, NRXN1, INMT, ANO8, SLC1A3, SORT1, ZFP2, RARG, CLMN, WIPF1, NASP, HMGN2, TAF6, TLE5, NR2C2AP, SFMBT1, SELENBP1, CKAP2L, OR2C1, FYTTD1, TMEM53, RDH5, MELK, DBF4B, PKMYT1, ANK2, CLPSL1, UBE2E3, MTMR1, EXOSC2, PTGIS, S100A6, PDCD2L, TMLHE, PRXL2B, GPER1, KIF22, TEX30, AKAP19, SFTPB, INTS7, CALHM2, CABCOCO1, CHCHD6, HROB, SAPCD2, CHAF1B, CIZ1, MANSC1, GPR137B, SRM, HACD2, H4C11, WNT7B, CSDC2, ZNF227, C14orf93, UBASH3B, CKAP2, ALDH1B1, MARCKSL1, EZH2, CDK1, TONSL, MRPS26, DACT1, GPRIN1, ABCB4, BMP4, BNC2, NDRG4, LRRC4C, HMGN3, IMMP2L, PRR16, TCF7, TMEM121, LPAR6, ITPK1, NKX3-2, PRKG2, TPX2, ABCA8, RFX8, EPB41L4A, PCSK1, B4GALNT1, TMEM100, RUMY1, RHOBTB2, IRGM, CNN1, AGPS, KCNIP3, TASOR, PRC1, TLE6, VAMP5, H2AC16, PIANP, STAU2, CIDEA, WEE1, SHROOM2, STMN1, H3C3, H3C10, HAUS4, VSNL1, TWIST2, CCN4, POLE2, CEP41, CNTNAP3, CCDC59, SCN9A, DNA2, RPRD2, MPP7, CSRP3, PRDX2, SLF1, ITGA10, SETMAR, CUEDC2, CADM1, HNMT, PCSK9, SOCS3, CENPB, PCCB, ITGB1BP1, GFOD1, SRSF7, CADM4, TMEM54, CNOT6L, MRPS18A, POLE, ACACB, SUB1, PAIP1, AMER1, PIN1, PLSCR3, PCBD1, VRK1, SYDE1, ZNF618, BLOC1S5, ZNF492, PEX10, GINS2, ATG16L1, PMEL, PPM1M, CENPA, CDK2AP2, ABCC6, BEND6, MAZ, FKBP4, RPL10, C8orf33, TRMT9B, PIMREG, DCAF12, NEDD9, SSNA1, H2BC26, ZNF90, CHN1, NR2F1, FMO2, H3C2, IL15RA, TSHZ1, ENO1, PAWR, NFIC, HLA-DMA, KCTD17, GATC, ZNF268, ALPL, CLRN2, H3-3B, SIX1, BACE2, TRPM2, WTIP, CALCRL, ABHD14A, ALS2, TIMP4, RAB32, NSMCE1, MRPS14, SLC25A10, CYP27C1, KALRN, RSPH9, DTL, EMG1, PEG10, JADE1, ZNF385D, MYH15, TMEM160, MFAP2, DCDC2, BEND7, NUCKS1, CDKN3, LIMS2, ADAMTS10, PDLIM4, IMPA2, LSM3, C1GALT1, NLGN1, POLD2, JOSD2, CLGN, NFIA, PHB1, SYT7, POU6F1, KIAA1958, GTPBP6, C9orf40, RAG2, GAGE7, CCDC121, KCTD12, ZC4H2, FOXA1, CERS2, ZNF93, ITM2C, RACGAP1, SCCPDH, FIG4, SLC39A10, TMEM170B, CKS2, ADAM21, SYNM, SERINC2, KCNA1, SULF1, SH3RF3, SCN5A, CHCHD5, H3C8, CENPL, TYRO3, LSM2, EZR, IL7, CENPN, ZNF670, GLYAT, PTTG2, CDK2, LCE1C, CMKLR2, NABP2, TTPA, ADIRF, RBMX, XAGE2, GTF2I, MCM4, ARSD, MUC22, AHNAK2, PLS1, TYMS, ESPL1, HNRNPA1L2, SIPA1, CASKIN2, DHTKD1, SNRPE, OLA1, TMTC4, FOXK2, THAP8, LRP8, CFAP418, H3C15, DCXR, SALL2, TROAP
Column: cddis2016196x18.xls-Down_siRNA_vs_CNT_3159_genes-Unnamed_5
Caption: Click here for additional data file

Paper: PMC5108308 (part 1 of 4)
